Gene lists read by software from the paper's tables and supplementary files (Rummagene). Names were converted to human gene symbols, whatever the organism studied; row order is not kept.

Genes (6): KLRK1, FLT3, TNFRSF17, CD19, IL3RA, CD7
Column: 13045_2025_Article_1737.nxml-Table_1-Target

Genes (9): CD19, CD2, CD7, HLA-G, MUC1, CD4, TNFRSF17, IL3RA, MSLN
Column: 13045_2025_Article_1737.nxml-Table_3-Target

Genes (10): CD22, CD7, CD276, CD5, TNFRSF8, IL3RA, CD70, CD19, TNFRSF17, KLRK1
Column: 13045_2025_Article_1737.nxml-Table_5-Target

Paper: PMC12398156
